Source: Rummagene, which extracts columns of genes from supplementary tables. Genes are given as human symbols even where the study used another organism, and not in the table's order.

Genes (25): ARHGAP45 BTBD6 CD2 FZD5 GFPT1 IL12B IL15 IL26 KIF11 LIPA LRRN3 MAP9 MCM2 MYH4 NEK3 PRKAA1 PSMC5 PTGDR PTPRCAP RCAN3 S1PR2 ST3GAL6 TIGIT TRPM4 UBR2
Column: CAS-111-4031-s004.xlsx-Supplementary_Table_2-Unnamed_50
Caption: All data analyzed during this study are included in this published article and its **[Link]**  Table S2  Click here for additional data file

Genes (24): BTK CD3D GAS6 HVCN1 IL13RA1 IL16 IL23R IL27 KIF14 LY96 MCM3 MELK NCR3 NLRC5 NOG PFKL PRPS1 PSMC6 PTGER2 RYR1 TIMP1 TMEM255A TNFRSF1A UBR4
Column: CAS-111-4031-s004.xlsx-Supplementary_Table_2-Unnamed_51
Caption: All data analyzed during this study are included in this published article and its **[Link]**  Table S2  Click here for additional data file

Genes (24): ACVRL1 BTRC CXCR3 GOT1 ICOS IL12RB1 IL15 IL2RA KIF15 MAN2B1 MCM4 MKI67 NKG7 NMI PARVG PSMD1 PTPRCAP SEC31B SEC61G SEPTIN1 SPP1 TNFAIP6 TNFRSF14 TPR
Column: CAS-111-4031-s004.xlsx-Supplementary_Table_2-Unnamed_52
Caption: All data analyzed during this study are included in this published article and its **[Link]**  Table S2  Click here for additional data file

Genes (25): CALR FZD3 IDO1 IL10RA IL20RA IL6 KIF18B MCM5 MDH1 MFSD1 MKRN1 MLXIPL NDFIP2 PDRG1 PIK3IP1 PSMD2 PVRIG S100A13 SASH3 SEPTIN5 SLAMF6 SP140 TAB3 TNFRSF11A VEGFA
Column: CAS-111-4031-s004.xlsx-Supplementary_Table_2-Unnamed_53
Caption: All data analyzed during this study are included in this published article and its **[Link]**  Table S2  Click here for additional data file

Genes (25): CANX CDC26 HCST IL16 IL20RB IL23A IL2RG IL7 KIF20A MCM6 MNDA NFKB2 NSMCE3 OGDHL PIK3R5 PON2 PRF1 PSMB10 PSMD3 S1PR5 SH2D1A SLC25A5 SLC35A3 TNFRSF4 VTCN1
Column: CAS-111-4031-s004.xlsx-Supplementary_Table_2-Unnamed_54
Caption: All data analyzed during this study are included in this published article and its **[Link]**  Table S2  Click here for additional data file

Genes (22): CBLB CXCL11 ENO2 GALK1 IL21R IL23A IL5 IRF4 ISG15 KIF2C LAG3 MCM7 MS4A4A PAICS PSMD4 PTGDR RNF144B SH2D1A SIRPG SLAMF6 TREM2 UBASH3A
Column: CAS-111-4031-s004.xlsx-Supplementary_Table_2-Unnamed_55
Caption: All data analyzed during this study are included in this published article and its **[Link]**  Table S2  Click here for additional data file

Genes (23): ANAPC13 CCNF EGFR EVI2B IL22RA2 IL4 IL7R IRF8 ITGB7 KIF4A MS4A7 ORC1 PRC1 PSAP PSMD5 PTPRCAP SIT1 SLAMF1 SLC11A1 SOCS1 TANK TREX1 UBC
Column: CAS-111-4031-s004.xlsx-Supplementary_Table_2-Unnamed_56
Caption: All data analyzed during this study are included in this published article and its **[Link]**  Table S2  Click here for additional data file

Genes (22): ANGPTL4 ATAD2 CD14 CD160 CD37 ESM1 HK1 IFNL2 ITGAL MAD2L1 MSR1 ORC2 PDE12 PSMD7 PTGES2 PVRIG PYHIN1 RCHY1 SAMHD1 SHKBP1 SKAP1 TBX21
Column: CAS-111-4031-s004.xlsx-Supplementary_Table_2-Unnamed_57
Caption: All data analyzed during this study are included in this published article and its **[Link]**  Table S2  Click here for additional data file

Genes (21): ACTN3 CD207 CD27 CITED2 HERC6 HLA-DPA1 IFNLR1 IRF8 ITK MCM10 MYO1F ORC4 PSMD8 PTPN22 PTPRE RASA3 SLC25A3 SPOCK2 TNFSF14 TRIM34 WSB1
Column: CAS-111-4031-s004.xlsx-Supplementary_Table_2-Unnamed_58
Caption: All data analyzed during this study are included in this published article and its **[Link]**  Table S2  Click here for additional data file

Genes (21): ANG CD36 CMPK2 CYTIP FBXO2 GDF3 IFNL1 IL27 ISG15 JAK2 KLHL6 MCM2 NCKAP1L ORC5 PGM2L1 PLOD2 PSMD9 RNASE1 RRM1 SSX1 TRAT1
Column: CAS-111-4031-s004.xlsx-Supplementary_Table_2-Unnamed_59
Caption: All data analyzed during this study are included in this published article and its **[Link]**  Table S2  Click here for additional data file

Genes (23): ATF2 CD74 CFI DEPDC1 FBP1 FBXW8 GZMA HSPD1 IL2RB ITGAV JAK3 KLRB1 MCM4 NCOR2 NPL PAFAH1B1 PRPF31 PSMD10 QSOX1 SAMD9L SH2D1A SNX20 TXK
Column: CAS-111-4031-s004.xlsx-Supplementary_Table_2-Unnamed_60
Caption: All data analyzed during this study are included in this published article and its **[Link]**  Table S2  Click here for additional data file

Genes (23): ABL1 ARHGAP9 AURKA CCND2 CDC16 CPSF2 FBXO6 GMNN IL2RG LAIR1 LCP1 MCM6 ME2 NR1H3 PSMD11 RTP4 S100A8 SERPING1 SIRPG SLC4A1 TBX21 TRAT1 ZAP70
Column: CAS-111-4031-s004.xlsx-Supplementary_Table_2-Unnamed_61
Caption: All data analyzed during this study are included in this published article and its **[Link]**  Table S2  Click here for additional data file

Genes (20): ARG1 BCL3 CDC20 FBXO4 GPR18 IL31RA KLK6 LAT LY86 MELK PCNA PFKFB2 PLA2G7 PSMD12 PTPN2 PTPN7 S100A8 S100A9 SPAG4 TCF7
Column: CAS-111-4031-s004.xlsx-Supplementary_Table_2-Unnamed_62
Caption: All data analyzed during this study are included in this published article and its **[Link]**  Table S2  Click here for additional data file

Genes (20): CCL5 CD6 CDC23 CPT2 FBXO3 GINS2 IL3RA ITGB2 LAX1 MKI67 NCOR2 NUP188 P4HA2 PARP14 PLEKHO2 PSMD13 SELPLG TRA TXK WAS
Column: CAS-111-4031-s004.xlsx-Supplementary_Table_2-Unnamed_63
Caption: All data analyzed during this study are included in this published article and its **[Link]**  Table S2  Click here for additional data file

Genes (22): CDC26 CLEC4A GAPDHS IL4R KLHL20 KLRB1 LCK LMAN2 MND1 NKG7 NLRC3 PLK1 PSME1 PTK2B RASGRP1 SCPEP1 SLA TIGAR TNFAIP2 TOP2A TRAT1 TYR
Column: CAS-111-4031-s004.xlsx-Supplementary_Table_2-Unnamed_64
Caption: All data analyzed during this study are included in this published article and its **[Link]**  Table S2  Click here for additional data file

Genes (21): CDC27 CORO1A ENO2 IFITM2 IGF1 IL5RA LCP2 MTFR2 NLRC4 PARVG PFKFB3 POLA1 PRF1 PSME2 PYCARD SLAMF8 SLC36A1 TOR3A TPX2 UBASH3A UBE2S
Column: CAS-111-4031-s004.xlsx-Supplementary_Table_2-Unnamed_65
Caption: All data analyzed during this study are included in this published article and its **[Link]**  Table S2  Click here for additional data file

Genes (20): CD48 CDC34 CRYGB EBI3 GOT2 HLA-DPA1 IL6 LILRA3 NCAPG NCKAP1L PDIA3 PLSCR1 POLD1 PRKCH RANBP2 RPS27A SLC15A3 SLC44A1 TRAT1 ZAP70
Column: CAS-111-4031-s004.xlsx-Supplementary_Table_2-Unnamed_66
Caption: All data analyzed during this study are included in this published article and its **[Link]**  Table S2  Click here for additional data file

Genes (18): ANAPC2 CCDC88B CENPE CR2 EXT2 GPR65 IL6R LILRA4 NCAPG2 POLD2 POM121C PSTPIP1 RHOH SAMD3 SLC31A2 SOCS1 ST8SIA4 TRIM59
Column: CAS-111-4031-s004.xlsx-Supplementary_Table_2-Unnamed_67
Caption: All data analyzed during this study are included in this published article and its **[Link]**  Table S2  Click here for additional data file

Genes (18): CASP1 CD3G CHUK IL7R LILRB1 MKI67 NDC80 PFKM POLE PTPRCAP SAMD3 SEC61A1 SLC25A13 SLCO2B1 STAT3 TAP1 TGM2 UBE2C
Column: CAS-111-4031-s004.xlsx-Supplementary_Table_2-Unnamed_68
Caption: All data analyzed during this study are included in this published article and its **[Link]**  Table S2  Click here for additional data file

Genes (20): ANAPC4 CLTA FASLG GAPDH HMMR ICAM1 IL9R LILRB2 NEK2 NPTXR POLE2 PVRIG SLPI SNX10 STAT6 TAP2 TBX20 UBASH3A UBE2S ZAP70
Column: CAS-111-4031-s004.xlsx-Supplementary_Table_2-Unnamed_69
Caption: All data analyzed during this study are included in this published article and its **[Link]**  Table S2  Click here for additional data file

Genes (19): CLTC ERCC6L IRF1 KLRK1 LILRB3 LTA NUF2 PDK3 RAE1 RASSF5 SLC35F6 SNRPB2 SPI1 TBXAS1 UBE2K USP18 WARS1 ZAP70 ZBED2
Column: CAS-111-4031-s004.xlsx-Supplementary_Table_2-Unnamed_70
Caption: All data analyzed during this study are included in this published article and its **[Link]**  Table S2  Click here for additional data file

Genes (19): C16orf54 CD53 CD55 CTSA CXCR4 HLA-A IRF2 LILRB4 NDFIP1 NUP42 NUSAP1 PSMC5 PSME1 RCSD1 SPDL1 TBXAS1 TGFB1 UBA52 ZNRF1
Column: CAS-111-4031-s004.xlsx-Supplementary_Table_2-Unnamed_71
Caption: All data analyzed during this study are included in this published article and its **[Link]**  Table S2  Click here for additional data file

Genes (19): CALR CD6 CTSB GATA6 GPC4 HLA-B IRF2BP1 ISG20 MS4A4A NUP50 OIP5 PPP1CC PSMC1 PTGER2 RCSD1 RGS18 TGFB2 TLR8 ZWINT
Column: CAS-111-4031-s004.xlsx-Supplementary_Table_2-Unnamed_72
Caption: All data analyzed during this study are included in this published article and its **[Link]**  Table S2  Click here for additional data file

Genes (17): APP CD36 CD74 CTSC ECD EIF6 HLA-C IRF2 IRF2BP2 OSR2 PARPBP PRKCB RHOH TGFB3 TMEM140 ZFP91 ZWILCH
Column: CAS-111-4031-s004.xlsx-Supplementary_Table_2-Unnamed_73
Caption: All data analyzed during this study are included in this published article and its **[Link]**  Table S2  Click here for additional data file

Genes (18): CDCA8 CTSD FCER1G GNE GZMB HDAC4 HLA-F IRF3 NFATC1 PBK PID1 PSMF1 S1PR4 SASH3 SPOCK2 TFRC TNFAIP2 TRIM14
Column: CAS-111-4031-s004.xlsx-Supplementary_Table_2-Unnamed_74
Caption: All data analyzed during this study are included in this published article and its **[Link]**  Table S2  Click here for additional data file

Genes (17): B4GALT2 CTSE CXCL10 EOMES FCGR1A GALK1 HLA-DPA1 HLA-G IRF4 NFKB2 NGFR PCNA PPP2CA PSMD6 SH2D1A TNFRSF1B TPP1
Column: CAS-111-4031-s004.xlsx-Supplementary_Table_2-Unnamed_75
Caption: All data analyzed during this study are included in this published article and its **[Link]**  Table S2  Click here for additional data file

Genes (18): ARG1 CTSF FUT8 GIMAP6 HSPA5 IRF5 MARCHF1 MRC2 NR4A3 NUP205 P2RY14 PLK4 PPP2CB SIRPG THEMIS TNFSF13B TRIM25 VTCN1
Column: CAS-111-4031-s004.xlsx-Supplementary_Table_2-Unnamed_76
Caption: All data analyzed during this study are included in this published article and its **[Link]**  Table S2  Click here for additional data file

Genes (16): CENPQ CTSH FASLG IRF6 ITGAV LAT2 MIOX NLRP1 NUP54 PIK3CD POLE2 PRF1 PROK2 SLA SOCS3 TRPV2
Column: CAS-111-4031-s004.xlsx-Supplementary_Table_2-Unnamed_77
Caption: All data analyzed during this study are included in this published article and its **[Link]**  Table S2  Click here for additional data file

Genes (16): CBX8 CD200 CD6 CTSK IL18BP IRF7 ITGB5 JAK2 JAML NUP58 POLQ POU2F2 PPP2R1A SP140 TYMP VCAN
Column: CAS-111-4031-s004.xlsx-Supplementary_Table_2-Unnamed_78
Caption: All data analyzed during this study are included in this published article and its **[Link]**  Table S2  Click here for additional data file

Genes (16): ALDOC CRLF2 CTSL DOCK7 GPC3 HLA-DMA IRF8 JAK3 PEDS1-UBE2V1 PPP2R1B PRF1 PTTG1 TARP TNFSF13B TRIM15 TYROBP
Column: CAS-111-4031-s004.xlsx-Supplementary_Table_2-Unnamed_79
Caption: All data analyzed during this study are included in this published article and its **[Link]**  Table S2  Click here for additional data file

Genes (16): B3GALT6 CTSO IL2RB IRF9 LNPEP PARP12 PAWR PKM PLA2G2D PPP2R5A RACGAP1 RUNX3 SPDYA TBC1D10C TRIM5 VSIG4
Column: CAS-111-4031-s004.xlsx-Supplementary_Table_2-Unnamed_80
Caption: All data analyzed during this study are included in this published article and its **[Link]**  Table S2  Click here for additional data file

Genes (15): CHL1 CTSS ERBB3 HSPA5 ICOS IRGM LTA MRC1 PPP2R5B RAD51 SPI1 TNFAIP6 TNFRSF9 TPI1 TRIM25
Column: CAS-111-4031-s004.xlsx-Supplementary_Table_2-Unnamed_81
Caption: All data analyzed during this study are included in this published article and its **[Link]**  Table S2  Click here for additional data file

Genes (14): BMPR1A BTK CD7 CTSV FLOT2 GPI ISG15 ME1 NCOR2 PPP2R5C RAD51AP1 STAT1 TRIM26 TRIM37
Column: CAS-111-4031-s004.xlsx-Supplementary_Table_2-Unnamed_82
Caption: All data analyzed during this study are included in this published article and its **[Link]**  Table S2  Click here for additional data file

Genes (14): ADORA2B BST2 BTLA CD52 CUL1 ENO1 JAK1 NCF2 PPP2R5D RRM1 STAT4 STX8 TRAF3IP3 VCAM1
Column: CAS-111-4031-s004.xlsx-Supplementary_Table_2-Unnamed_83
Caption: All data analyzed during this study are included in this published article and its **[Link]**  Table S2  Click here for additional data file

Genes (14): ABCD2 BST1 CD274 CUL2 GPD1 GZMM JAK2 NCF4 PARP14 PPP2R5E RRM2 TNF TRAT1 UGP2
Column: CAS-111-4031-s004.xlsx-Supplementary_Table_2-Unnamed_84
Caption: All data analyzed during this study are included in this published article and its **[Link]**  Table S2  Click here for additional data file

Genes (13): CCR7 CIITA CUL3 IFNA16 IGF2 LAT LEPR MCM10 MIF NEDD4 POM121 SHCBP1 TPRG1
Column: CAS-111-4031-s004.xlsx-Supplementary_Table_2-Unnamed_85
Caption: All data analyzed during this study are included in this published article and its **[Link]**  Table S2  Click here for additional data file

Genes (12): CD207 CD40LG CUL5 FGFR2 IFNA4 MPL NAMPT NANP NUP155 PRIM1 SKA1 TSLP
Column: CAS-111-4031-s004.xlsx-Supplementary_Table_2-Unnamed_86
Caption: All data analyzed during this study are included in this published article and its **[Link]**  Table S2  Click here for additional data file

Genes (13): CCL5 CUL7 IFNA6 MX1 PFKFB4 PRIM2 PRKN SELP SELPLG SMC2 UBASH3A UBASH3B ZNF292
Column: CAS-111-4031-s004.xlsx-Supplementary_Table_2-Unnamed_87
Caption: All data analyzed during this study are included in this published article and its **[Link]**  Table S2  Click here for additional data file

Genes (12): CYBA ESRRB GATA2 GPR18 GZMA NUP133 OAS1 PGLYRP3 SAR1B SPC25 STC2 ZAP70
Column: CAS-111-4031-s004.xlsx-Supplementary_Table_2-Unnamed_88
Caption: All data analyzed during this study are included in this published article and its **[Link]**  Table S2  Click here for additional data file

Genes (11): ASB3 CENPN CYBB FPR1 HK3 IRF8 PIAS1 ROGDI SIGLEC10 STIL TPST1
Column: CAS-111-4031-s004.xlsx-Supplementary_Table_2-Unnamed_89
Caption: All data analyzed during this study are included in this published article and its **[Link]**  Table S2  Click here for additional data file

Genes (11): ANAPC5 DCAF1 HELZ2 HK2 LBP PAX7 PGM2 PIAS4 RCC2 STMN1 TBX21
Column: CAS-111-4031-s004.xlsx-Supplementary_Table_2-Unnamed_90
Caption: All data analyzed during this study are included in this published article and its **[Link]**  Table S2  Click here for additional data file

Genes (11): ANAPC7 CBFA2T3 CD7 DCTN1 GYS1 PIK3CA PSMA1 PSMB11 PSME2 S100B TCF19
Column: CAS-111-4031-s004.xlsx-Supplementary_Table_2-Unnamed_91
Caption: All data analyzed during this study are included in this published article and its **[Link]**  Table S2  Click here for additional data file

Genes (11): DCTN2 GID8 HIF1A MUC15 PRKCD PSMA2 RNF138 SERPING1 TK1 TKTL1 TNFSF8
Column: CAS-111-4031-s004.xlsx-Supplementary_Table_2-Unnamed_92
Caption: All data analyzed during this study are included in this published article and its **[Link]**  Table S2  Click here for additional data file

Genes (11): AGTR2 ARNT CCL5 CD55 DCTN3 PSMA3 PSME1 SPN TGFA TOP2A UBE2J1
Column: CAS-111-4031-s004.xlsx-Supplementary_Table_2-Unnamed_93
Caption: All data analyzed during this study are included in this published article and its **[Link]**  Table S2  Click here for additional data file

Genes (11): ANAPC11 CD226 CHST2 DCTN4 LDHA LY9 PSMA4 PYHIN1 RNF31 TPX2 TTK
Column: CAS-111-4031-s004.xlsx-Supplementary_Table_2-Unnamed_94
Caption: All data analyzed during this study are included in this published article and its **[Link]**  Table S2  Click here for additional data file

Genes (11): CYBA DCTN5 PHKA2 PSMA5 SLC2A6 SOCS1 SOD2 TRIP13 UBE2D4 ZAP70 ZC3HAV1
Column: CAS-111-4031-s004.xlsx-Supplementary_Table_2-Unnamed_95
Caption: All data analyzed during this study are included in this published article and its **[Link]**  Table S2  Click here for additional data file

Genes (11): ASB1 DCTN6 FCMR NLRP9 PSMA6 SLAMF1 SLC4A4 SOCS3 STMN1 TRIM25 TTK
Column: CAS-111-4031-s004.xlsx-Supplementary_Table_2-Unnamed_96
Caption: All data analyzed during this study are included in this published article and its **[Link]**  Table S2  Click here for additional data file

Genes (10): ASB4 DET1 GALE HLA-DPB1 LAP3 PDCD10 PRKAG2 PSMA7 SP110 TYMS
Column: CAS-111-4031-s004.xlsx-Supplementary_Table_2-Unnamed_97
Caption: All data analyzed during this study are included in this published article and its **[Link]**  Table S2  Click here for additional data file

Genes (11): ASB2 DNM1 GNAI3 MET PRKAG3 PSMA3 PSMB1 STAT1 TANK TRAF3IP3 UBE2C
Column: CAS-111-4031-s004.xlsx-Supplementary_Table_2-Unnamed_98
Caption: All data analyzed during this study are included in this published article and its **[Link]**  Table S2  Click here for additional data file

Genes (11): DNM2 ERAP1 LCT NCOR1 OTOP1 PSMB2 RNF213 SOX10 STAT2 UHRF1 ZNF831
Column: CAS-111-4031-s004.xlsx-Supplementary_Table_2-Unnamed_99
Caption: All data analyzed during this study are included in this published article and its **[Link]**  Table S2  Click here for additional data file

Genes (11): CCL17 DMRTA2 DNM3 DOCK2 ENTPD5 IRS2 PELI1 PSMB3 STAT3 UBE2R2 ZWILCH
Column: CAS-111-4031-s004.xlsx-Supplementary_Table_2-Unnamed_100
Caption: All data analyzed during this study are included in this published article and its **[Link]**  Table S2  Click here for additional data file

Genes (11): CFB DET1 DISP3 DTX3L HLA-DRA POLR3K PSMB4 SEH1L STAT4 SUMO1 ZWINT
Column: CAS-111-4031-s004.xlsx-Supplementary_Table_2-Unnamed_101
Caption: All data analyzed during this study are included in this published article and its **[Link]**  Table S2  Click here for additional data file

Genes (10): B4GALT1 C1QBP CD86 DDIT4 DYNC1H1 HLA-DMB PSMB5 SEC61A2 SUZ12 TBX21
Column: CAS-111-4031-s004.xlsx-Supplementary_Table_2-Unnamed_102
Caption: All data analyzed during this study are included in this published article and its **[Link]**  Table S2  Click here for additional data file

Genes (10): BTC CCL7 DYNC1I1 EFNA3 NUP35 PSMB6 RNF220 SLA TXNIP TYK2
Column: CAS-111-4031-s004.xlsx-Supplementary_Table_2-Unnamed_103
Caption: All data analyzed during this study are included in this published article and its **[Link]**  Table S2  Click here for additional data file

Genes (9): CCL8 CD52 DYNC1I2 HLA-DQA1 LHX9 NUP37 PSMB7 SMPD3 UBA6
Column: CAS-111-4031-s004.xlsx-Supplementary_Table_2-Unnamed_104
Caption: All data analyzed during this study are included in this published article and its **[Link]**  Table S2  Click here for additional data file

Genes (9): ABI3 BST2 DYNC1LI1 GCH1 KDELR3 MDM2 NUP43 PSMB8 UBE2W
Column: CAS-111-4031-s004.xlsx-Supplementary_Table_2-Unnamed_105
Caption: All data analyzed during this study are included in this published article and its **[Link]**  Table S2  Click here for additional data file

Genes (9): CCL5 DLL1 DYNC1LI2 FBXW7 GBP4 NUP98 PNP PSMB9 TALDO1
Column: CAS-111-4031-s004.xlsx-Supplementary_Table_2-Unnamed_106
Caption: All data analyzed during this study are included in this published article and its **[Link]**  Table S2  Click here for additional data file

Genes (9): CCL2 CCL7 CRIPTO DPYSL4 DYNLL1 FGL2 PGK1 PSMB10 TRIM36
Column: CAS-111-4031-s004.xlsx-Supplementary_Table_2-Unnamed_107
Caption: All data analyzed during this study are included in this published article and its **[Link]**  Table S2  Click here for additional data file

Genes (9): CD69 DYNLL2 PBX1 PGK2 PJA2 PSMC1 PTPN6 UBE2Q1 VLDLR
Column: CAS-111-4031-s004.xlsx-Supplementary_Table_2-Unnamed_108
Caption: All data analyzed during this study are included in this published article and its **[Link]**  Table S2  Click here for additional data file

Genes (9): CD44 DHTKD1 DZIP3 GATA3 KLHL9 PSMC2 SAMSN1 SPPL2A TSPAN31
Column: CAS-111-4031-s004.xlsx-Supplementary_Table_2-Unnamed_109
Caption: All data analyzed during this study are included in this published article and its **[Link]**  Table S2  Click here for additional data file

Genes (9): ACAP1 AGL B2M B4GALT1 ELOB IL4R PRKAA2 PSMC3 SOCS3
Column: CAS-111-4031-s004.xlsx-Supplementary_Table_2-Unnamed_110
Caption: All data analyzed during this study are included in this published article and its **[Link]**  Table S2  Click here for additional data file

Genes (9): CCR4 ELOC KRT1 NUP107 PNPT1 PRAMEF27 PSMA1 PSMC4 SOX9
Column: CAS-111-4031-s004.xlsx-Supplementary_Table_2-Unnamed_111
Caption: All data analyzed during this study are included in this published article and its **[Link]**  Table S2  Click here for additional data file

Genes (9): DDIT4 DHX58 ERAP1 PSMA2 PSMC5 S100B SOX11 TAGAP ZBTB7A
Column: CAS-111-4031-s004.xlsx-Supplementary_Table_2-Unnamed_112
Caption: All data analyzed during this study are included in this published article and its **[Link]**  Table S2  Click here for additional data file

Genes (9): ADGRB1 BTG1 ERAP2 FCRL6 IDUA IL9 PSMA3 PSMC6 STAT3
Column: CAS-111-4031-s004.xlsx-Supplementary_Table_2-Unnamed_113
Caption: All data analyzed during this study are included in this published article and its **[Link]**  Table S2  Click here for additional data file

Genes (9): APBB1IP CASP6 CASP8 FBXL12 MAP3K1 NUP62 PSMA4 PSMD1 SPHK2
Column: CAS-111-4031-s004.xlsx-Supplementary_Table_2-Unnamed_114
Caption: All data analyzed during this study are included in this published article and its **[Link]**  Table S2  Click here for additional data file

Genes (9): CD72 FBXL13 GLCE IFI30 PKLR PSMA5 PSMD2 TEK WRNIP1
Column: CAS-111-4031-s004.xlsx-Supplementary_Table_2-Unnamed_115
Caption: All data analyzed during this study are included in this published article and its **[Link]**  Table S2  Click here for additional data file

Genes (9): CCL2 COPB2 FBXL14 GNGT2 GPR37L1 KNL1 LILRA5 PSEN1 PSMA6
Column: CAS-111-4031-s004.xlsx-Supplementary_Table_2-Unnamed_116
Caption: All data analyzed during this study are included in this published article and its **[Link]**  Table S2  Click here for additional data file

Genes (9): CYBA DNAJA2 DSC2 FBXL15 FGL2 NCR3 NUP153 PSMA7 PSMD3
Column: CAS-111-4031-s004.xlsx-Supplementary_Table_2-Unnamed_117
Caption: All data analyzed during this study are included in this published article and its **[Link]**  Table S2  Click here for additional data file

Genes (8): CASP7 FBXL16 HS6ST2 ITGB3 PSMB1 PSMD4 SLAMF1 TIPE2
Column: CAS-111-4031-s004.xlsx-Supplementary_Table_2-Unnamed_118
Caption: All data analyzed during this study are included in this published article and its **[Link]**  Table S2  Click here for additional data file

Genes (8): CDK1 FBXL18 IL18 LCP2 NLRP10 PSMB2 PSMD5 SECTM1
Column: CAS-111-4031-s004.xlsx-Supplementary_Table_2-Unnamed_119
Caption: All data analyzed during this study are included in this published article and its **[Link]**  Table S2  Click here for additional data file

Genes (8): FBXL19 IL15RA KRT16 NUP107 PLOD1 PSMB3 RAC2 RASAL3
Column: CAS-111-4031-s004.xlsx-Supplementary_Table_2-Unnamed_120
Caption: All data analyzed during this study are included in this published article and its **[Link]**  Table S2  Click here for additional data file

Paper: PMC7648030 (part 2 of 3)
